Source: Rummagene, which extracts columns of genes from supplementary tables. Genes are given as human symbols even where the study used another organism, and not in the table's order.

Genes (15): ADAMTSL2, ANTXR1, CCN2, COL1A1, COL4A6, CSGALNACT1, FN1, GPM6B, ITGA2, LAMB1, LOX, MMP1, MMP7, NID2, POSTN
Column: CAS-110-3663-s007.docx-3-Symbol
Caption: LOX (Genepharma) was transfected into NSCLC cells. The siRNA sequences are listed in Table **S1**  Click here for additional data file

Paper: PMC6890438
